Paper: PMC13524573
Gene lists read by software from the paper's tables and supplementary files (Rummagene). Names were converted to human gene symbols, whatever the organism studied; row order is not kept.

Column: mmc3.xlsx-Supplementary_Table_S20-Unnamed_2
Genes (1704): CCL14, FAM171A1, PROS1, NDE1, MCF2L, INSL5, KIAA1549L, NID1, ITGA2, TMEM190, SH3BGRL3, SPON2, GFER, GRAP2, B4GALT2, ARPC1B, RET, CREG1, SIGLEC5, GMPR2, ERO1B, GAS6, CBLN1, ENTPD6, CPB1, NPTX2, GLIPR1, HEBP1, SEMA3G, HSD17B14, MPPED2, ESS2, HAPLN4, GNPTG, HTN3, PIANP, GLRX2, CTSL, FGR, DDT, NOTCH3, NUDT5, SEZ6L, KIR2DL3, MDGA2, SERPINE2, THBS3, MYBPC1, CST5, NMB, RTP4, GZMM, ENPP5, SLAMF6, C1RL, SPART, PYGL, DUT, ECI1, MATN3, RFK, PLCG2, HSPB1, ROR1, CEACAM8, GMPR, CCN4, VAV1, CPLX2, SMPD1, IL7R, DNAJC27, ANGPT1, RNASE4, MDH1, LYPD3, AKR1C3, VIM, GPNMB, IGFBP5, MAN2B2, AHSG, FOXO3, SBDS, AKR1C4, TAPBP, ENPP7, HEXIM2, C4BPA, LGALS2, POGLUT1, FUT8, MYZAP, CYB5D2, NTRK2, IGSF8, KRT20, PCSK2, LCN2, AGT, SCGN, S100A7, RBP5, PSG4, PCDH9, LRP12, RNASET2, DLL1, PLXNA4, EGFLAM, LRPAP1, MET, PLXNA1, GSTA1, PRXL2A, RNASE6, SERPINB13, TNFRSF21, B4GALT7, FAM3B, COLGALT1, PRPSAP2, MUSK, CACNA2D3, NAAA, TRIM3, REG3A, MCEE, THG1L, REG1B, GLO1, DPP7, SEMA7A, CTSB, BPI, LPO, NPPA, PI3, CA8, INHBA, LGR5, ADI1, C1S, CBLN4, C5, CLMP, GHR, CTSO, EFNB2, HMBS, GSS, SNX1, IRF2, CKMT2, PSME1, GSTO1, VTA1, KLB, PDHX, CHST9, CXCL12, SEPTIN11, RPE, EPHB2, LCT, REG4, DNAJB6, PSMB1, SCIN, IGLL1, ANGPTL3, TCN2, LDHC, C1orf198, DOC2B, GP6, PILRA, DNAJB1, ENO2, INHBB, GUSB, PDE5A, HDHD2, TSSC4, ALOX15B, PLG, GPT, CXCL16, RSPO1, RAB6B, SRGN, SCGB3A1, ALDH3A1, FCGR2B, UGT1A6, PRDX6, PRSS1, BOLA1, C1QTNF5, SHBG, ESD, XPNPEP1, DEFB4A, JAG1, MMP8, COLEC10, KLK11, HDGF, YWHAB, GOLM1, GPD1, ITLN1, TNFRSF1B, CDON, SMPDL3A, IRF3, CHST15, PDCD6, FSTL1, IL17RD, SYK, ADAM22, ALDH3B1, IL1RN, LINGO1, CD160, SERPING1, ARSA, BID, ASIP, LBP, SFTPD, KLC1, VOPP1, FAM20B, CCT5, WFDC1, PGD, CNP, SLITRK5, MST1, KYAT3, CHST11, NTNG1, CR1, IGSF3, IL22RA2, NUCB1, SERPINF2, CSGALNACT2, AKR1A1, PSME2, S100A2, FAH, QPCTL, NOG, FH, ADSS1, ADIPOQ, CTSF, CCL16, ASPH, PKLR, BTNL8, NOTUM, NOTCH1, CST7, ASL, GZMA, PRSS22, SLMAP, BLVRB, PZP, RAP1GDS1, CDH5, UBE2N, PROK2, TNFAIP8, TFF3, CFHR5, TGM3, TIMP2, PARK7, SPATA20, DMKN, DPEP1, DNAJC17, CXCL1, SNPH, RETN, HAVCR1, DNAJB9, SERPINA9, NRP1, PRTN3, HADH, PCOLCE2, NID2, TSTD1, SMOC1, STC1, STARD5, CDHR5, GMDS, GPX7, LRP4, CA13, KDR, LILRA4, CPQ, OGN, LILRB5, GNRH2, LIPN, GNPNAT1, RAD23B, FBLN1, TWSG1, KCNAB2, KYNU, FKBP7, HBQ1, MASP1, CLEC1B, DLK2, ACADVL, SDF2, PDK1, NTRK3, TPP1, NIT2, C7, RGMB, BMP1, F10, MANBA, TGM4, ITPA, CD200, PPA1, PLTP, LGMN, ARSK, DSC2, SERPINA4, FAM177A1, FCGR2A, PDGFRL, CD33, KIRREL2, REG3G, ARHGAP25, PCSK1, EPHA1, KLKB1, ZG16B, HGFAC, PDLIM4, CFI, DPT, AGFG1, APOB, RFESD, INPP5B, PRSS8, PLCG1, PRKCA, IL15RA, MMP19, DTYMK, SEMA6A, MTHFD2, FSTL4, ANXA5, RAB22A, TXNDC12, FN1, EIF1AD, CNTN1, PDCD5, APOH, UNC5C, CHI3L2, EDIL3, UXS1, ITPKA, LDHA, CA3, CRISPLD2, PTPN9, MMP9, IGFBP7, MCEMP1, MMAB, ACAT2, SNAP29, PPIE, SFTPB, SRL, CHRD, AKR1B1, CCL8, CXCL11, UBE2C, LILRA2, LRP11, CYTL1, TAC1, S100A12, SIGLEC12, NEGR1, COMP, SCGB1A1, ARHGAP45, MAGI2, GNLY, GLTPD2, CHIT1, IL22, GDF15, RBM17, TALDO1, CST4, NCR1, PTPRS, PNLIPRP2, WWOX, HPGDS, POMGNT2, SIRPA, DECR2, CD4, HAGH, PNLIP, ACBD7, QSOX2, HINT1, CA1, PTPRJ, SERPINB1, MCL1, TNC, ASPN, ST3GAL6, TF, PKDCC, TPSAB1, UBXN2B, POLM, LHB, PDGFRA, GALNT16, PIGR, SWAP70, MUC16, PCSK7, TPST2, CD59, SPINT3, SELE, APOC3, WFDC2, NMT2, ANGPTL1, PSG9, FER, ACP1, NEK7, GBP2, TMEM132D, GLRX, CROT, PSAP, CPA4, TEC, GPC6, NAGLU, RTN4IP1, GAPDH, VEGFC, SERPINA12, PPP1R14A, NT5C, DSCAM, IL2RA, SPOCK2, AGRP, CLEC4G, APOL3, CELA2A, GUK1, PCYOX1, IL27RA, DECR1, NT5C3A, PRKCSH, HP, SPARC, CPN2, ISLR2, REG1A, PRSS3, FRZB, CHL1, DAPK2, UNC5B, NLGN1, SIGLEC1, CD58, PIP4K2A, ANXA7, TREM1, APOBEC3G, HTRA1, VWA1, RSPO4, TXNDC5, CD68, CPM, ENPP2, SIGLEC7, TNFRSF19, TMEM132C, CHST12, DEF6, PGP, NNMT, ACE, ANXA11, ISOC1, MMP13, TREM2, RNASE3, FCRL1, ENO3, CD200R1, LGR4, PELO, HBEGF, CLSTN1, ACP6, ACAA1, BOC, ADPRS, RARRES2, ACYP2, HSPA13, CPLX1, RNASE1, CD274, CPZ, EPHB4, GBP1, MAPK8, MDK, IGFBP4, CLEC3B, CHRDL2, MIA, POLI, SH3GLB2, TES, SDSL, ETFA, COL6A2, FCGR3A, MIF, METTL24, VIT, NTN4, IL1R1, ADAMTSL1, BCL10, BPIFB1, CAMK2D, TLR1, SERPINA11, KPNA6, CLEC4C, C1R, FHIT, IL18RAP, ADAMTS13, ACAT1, GSTZ1, HABP4, ECHS1, UBE2F, AOC2, TAFA5, ENGASE, CSF2RB, ERAP2, FAM151A, COLEC11, HHIP, NHEJ1, CHMP2B, SMAP1, IFI16, PXDN, DKK1, STAT3, TPSB2, COCH, AP1G2, SCARF1, DLK1, ICAM5, ADGRF5, MMP7, FTL, WFDC5, OLFM2, ALAD, TLL1, NELL1, S100A9, KLK14, UNC5D, HGF, GFRA1, MGAT4C, SEMA6B, POGLUT3, NUDT2, SPINK1, CFHR3, WFIKKN1, LILRA6, DNAJB14, PRSS27, NEO1, MARK3, GSTP1, IL20RA, PTPRU, C1QTNF9, CST6, PDGFA, EPYC, DCXR, EFEMP1, GSTM1, APLP2, KLK7, IL36R, TNFSF12, SFRP1, CST1, SH3BGRL2, FCRL3, GLCE, SNCA, CCN5, DAPP1, AMY2B, WFIKKN2, PPIC, MTHFS, KLRB1, FCMR, NSFL1C, ADK, ALDOB, TRIO, ACVRL1, ARG1, RBP4, IFNAR1, CADM1, CHST4, PSMD9, DTX3L, LARGE1, SERPINA3, XCL2, MGAT1, TIRAP, DOK2, NT5M, KIR2DL4, STX7, WIF1, FGFBP3, GALNT13, FGF23, CRTAC1, PLA2G2A, LECT2, PGLYRP2, LRIG3, CTSD, NSF, PF4, CCL22, ARL3, NT5C2, NPPB, TBCE, ABHD10, TFRC, EIF2B1, FIS1, LY75, OMG, COL3A1, LGALS4, MYORG, EGFR, IFNGR1, ART3, PAM, TNR, DCLK1, DTD1, LRRC32, EFNA3, IDI2, CLEC11A, CFL2, KLK8, ACAP2, DKK3, MAPK12, EFNA5, SLITRK6, ALPG, PSG5, LCP1, CFH, ECM1, AIF1L, GP1BA, ABO, CDNF, BCAT2, TBCB, PLA2R1, PIK3CG, BET1L, SCO2, SF3B4, DHX58, POFUT3, LAMC2, PECR, PRSS57, RBP7, PPID, CXCL9, BPHL, METAP1, CNTN2, SPHK1, TAPBPL, LAG3, FMOD, NRBP1, CLINT1, IRAK4, PPP1R1A, PLXND1, IVD, MAP2K3, C6, CD72, B4GALT1, CTRB1, GSR, A4GALT, C1orf56, FCGR3B, ATXN3, ESAM, HRG, B3GNT8, PLXNC1, PCBD1, NDRG3, IL17B, IL5RA, POR, CCM2, THBS4, IL9, TIMD4, HOMER2, CRABP2, ANGPTL4, FKBP4, CFHR4, FTCD, TGFBI, ADM2, SPOCK3, ST3GAL1, RTN4R, MRC2, PDIA5, FAP, NECTIN2, CNPY3, SAA4, LEPR, TFPI, TYRO3, GM2A, CTSE, ADH6, COL10A1, CBL, TCEA2, GCA, IL6R, KIT, RARRES1, IL12RB1, MSMP, EPHA5, F5, SCARA5, TIMP4, FAM3D, CD86, TTL, SEMA3C, MANSC4, FLT4, TMEFF1, S100A4, PAICS, VPS26A, ICAM4, CCL27, COMT, LILRB1, PPP2R5A, PYY, TGM2, TGFBR3, SEPSECS, MTHFD1, HBZ, NCAM1, IDI1, CD46, TFF1, OAF, ATRN, ROBO2, CD14, GC, IL17RA, PARP1, C8G, HEXB, PPIL1, MX1, MTRF1L, MXRA8, LDLRAP1, ACOT13, UST, RPS6KA1, MPO, NPTXR, PTEN, PRPSAP1, CINP, LRIG1, IL18R1, REN, PLEK, SEMA4A, ACY1, TEPSIN, RPIA, CHI3L1, CTSZ, ACP5, MYOC, RMDN1, PSAPL1, PSG3, OLFM1, SIAE, SERPINH1, TEK, IGFLR1, MGP, SPINT1, PAK4, AOC1, UPP1, IGLON5, GXYLT1, UROD, COL9A1, MAN1A2, OMD, LDHB, TNFSF14, B3GNT2, TMEM132A, A1BG, ATOX1, MAPK13, NMRAL1, RCN1, LY9, SRA1, SEMA4C, DCTD, SERPINA5, EPHB6, NAP1L4, PDCD1LG2, TRDMT1, NAXE, CYRIB, ADAMTS5, ANXA4, TFPI2, FCRLB, MVD, KLK12, HEXIM1, MLN, SHH, PRDX1, TMEM9, SORCS1, CHAD, NCAM2, MAP2K1, BPNT2, APOA5, SPP1, LAYN, ADAMTSL2, ENDOU, BST1, FSTL3, TLR3, GAS1, F11, NADK, COL6A3, CCL3, TPM4, TMEM106A, GATM, SIGLEC14, LIMA1, QPCT, IL1R2, RBP1, ENPEP, KLK3, TNFAIP3, KPNA2, IDO1, DTD2, CMPK1, ACADSB, ASGR1, AGRN, OSMR, CDKN1B, DNAJC30, CCL25, ICAM1, ACADM, POFUT1, ADH1A, SH3BP2, PHPT1, CACYBP, CNTN5, PCSK9, RHOC, CPNE1, FLRT2, COL1A1, HTATIP2, UBASH3B, DNER, G3BP1, PGLS, FBP2, C1QC, SLAMF7, PLOD3, CCL28, ADGRE2, CCDC80, TAGLN2, PLOD2, STX8, HGD, FAHD1, HMOX1, MINPP1, HK2, NMRK1, FGL2, GABARAPL2, BTC, SPINT2, CFD, CNTFR, CES1, CA10, PGLYRP3, ARRB1, CMBL, LRRC4C, ASF1A, IRAG1, COL6A1, NPNT, LGALS9, ART4, ALDH1A1, MFGE8, SLITRK3, SCARF2, FGG, CCL23, EBI3, CSF1R, NAPG, CD55, NUDT12, FOLR2, MAN1C1, CCDC134, BCHE, FGFR1, ANGPT2, CKMT1A, MAPRE2, NETO1, ERAP1, DSG2, TNFSF15, CLN5, FKBP2, CST2, LEAP2, DLL4, EMILIN3, NRCAM, VWA2, ABLIM3, LILRA5, PTK7, CASS4, MESD, SLIT2, SIGLEC6, PRSS2, CASP3, VNN2, FCN1, SAA1, CD244, PCOLCE, THYN1, OPCML, NPL, ICOSLG, ATP1B2, EPB41, CLSTN2, MMP2, NUDCD3, MANF, SAT2, SIGLEC9, CRADD, SHMT1, VWF, CRHBP, ALDOC, APOF, MAPK9, NECTIN4, STAT6, PLAT, ITIH2, ARF4, ERLEC1, PDLIM1, NTF3, UAP1, NCF1, VASN, ITIH5, RAD51D, FLRT3, PDGFRB, A4GNT, BCAM, ANXA1, LRRC4B, ANKRD27, BPIFA2, FGFBP1, PRG3, HDHD3, UROS, ST6GALNAC6, CILP2, FCRL4, RGMA, SPINK2, DDOST, ECH1, PNLIPRP1, ROR2, DPEP2, GKN2, PSMB4, PDE4A, APOL1, EPHA4, FAM20A, TNFSF13B, B3GLCT, CSK, CTSV, SEMA3E, TG, CD248, HSP90B1, NT5E, GGPS1, IGF2R, EPHA10, PLAUR, SNX8, IFNL3, NRP2, IGF1R, GLB1, AMIGO2, CRAT, GALP, EPHB1, GP5, FABP1, GOLM2, ARFIP1, TFF2, ST8SIA6, ZFAND1, RIGI, SIRPB1, SOD3, CD300C, THBS1, PLAU, CHGB, S100A16, NQO2, RSPO3, STIM1, GDI2, FCRL6, NDST1, SERPINE1, LTBP4, HPSE, ADGRG1, TNFRSF17, SPINK6, OXT, NT5C3B, DPY30, IL33R, GLIPR2, CCL18, LRP10, RIPK2, APRT, MFAP2, CRLF1, OBP2B, BMPER, GCKR, HDGFL3, TAX1BP3, PTN, NAGPA, SPINK5, IL12B, RALB, NPW, PRKCB, AMY1A, DYNLL2, C1QL1, EVA1C, NUDT9, NFKB1, PNKP, LOXL3, TCN1, GPCPD1, RPN1, ADH4, CR2, PTPN7, ADA2, RAB21, PLAAT2, NME4, RGS18, TLE5, UGDH, SRI, CA6, ADH7, LEFTY2, SCUBE3, ENTPD5, S100A14, CTSH, CXCL8, RAB31, ASAH2, GREM1, FOLR3, CHGA, QDPR, LYZ, CYB5A, SLITRK1, IL2RB, FUT3, HS6ST1, IL1RAP, TPST1, BMP7, CNN1, SARS2, USP8, FCN3, RRM2B, IGFBP3, NTM, EPHA2, PEBP1, TNFRSF11B, GAA, TIGIT, DUSP28, ARB2A, CD300A, MMP10, GNMT, FBLN5, MAX, P4HB, IL6ST, S100A6, SPINK4, ARL4D, TIE1, FGFR3, UCMA, EGF, GSN, CD8A, PFKM, PCDH10, MATN2, DNAJA4, GREM2, LAP3, GZMK, PTGDS, POSTN, TREML2, FGF2, TREML1, ASRGL1, MXRA7, IFNLR1, PTGR1, HS3ST3B1, CEMIP2, B3GAT3, MRC1, GSTT2B, MFAP4, IGDCC4, DARS2, BIN1, CNTN4, HPCAL1, BTN3A3, PPCS, TP53I3, STAMBP, VSIR, LANCL1, IL16, FETUB, RRM1, CNTNAP2, PRCP, NME2, DEFB104A, CCDC50, TXNL4B, COL2A1, TIMP3, PKP2, SELENOM, NPTX1, SERPINB8, PMVK, C9, PMM1, CP, CRELD1, TRIL, GPC1, GRHPR, ISG15, PSAT1, TNFRSF1A, ERBB3, LZIC, SERPINC1, OVCA2, CRH, PDCD6IP, LGALS3BP, UGT1A1, NT5DC3, MGAT4B, FOLH1, PLXNB2, HSPG2, ROBO1, DNAJB12, SULT1A3, FAIM, SMOC2, SAR1A, MPG, PGLYRP1, LGALSL, ENPP6, CETN3, CXCL5, PPIH, INHBC, LRRC15, CD7, CRYZ, AKR1D1, GRAP, FCN2, CTSS, CALCOCO2, POMC, XRCC4, ENG, CX3CL1, ADH1C, THSD1, MPST, CBR3, AASDHPPT, CFHR1, GLUL, IL10RB, ITIH4, BDH2, TAGLN, KNG1, F13B, CNRIP1, EVL, PNP, KL, CXCL10, MANEA, FJX1, FLT1, SERPINA10, MANSC1, LGALS3, SERPINF1, ANXA2, GSTM3, CAPG, SECTM1, GGH, PARVA, SCG3, ULK3, JUND, ALCAM, CCL5, COL15A1, IGFBP6, MAPKAPK2, CCDC126, FGL1, CNDP1, SELP, CD109, APMAP, PAWR, CYB5R2, BPNT1, ECI2, PMM2, SDF2L1, H1-10, KRT1, APOE, TNFAIP6, PMEL, MTHFSD, CDCP1, IBSP, FASN, CCL15, IHH, ACAN, PPT1, REXO2, FAS, CD48, IGFBP1, BOLA3, GPC5, GRAMD1C, SEMG2, LRP8, DCTPP1, SVEP1, FCER2, FUT5, FBP1, ESM1, CRP, FLII, TINAGL1, CCL3L1, F7, HAVCR2, CRISP2, CRYBB1, CCNH, USP15, ZYX, PATE4, SCUBE1, RAB1A, ANG, RECQL, HSF1, GCLM, MDGA1, STAMBPL1, SERPINA1, NFASC, GUCA2B, AFM, ALKBH3, DEFA5, GFRAL, CXCL6, BDNF, SULT2A1, SPARCL1, DEFB1, PTGFRN, ALDH6A1, FAM234B, PF4V1, NRXN3, PLEKHA1, SAA2, CHKB, SORD, GRN, UBLCP1, C3, LTF, RNASE2, HS6ST3, SGK3, CALB2, NAGK, SUMO3, IL11RA, C1QTNF3, PEAR1, MSMB, LMAN2L, INSR, CPOX, CCL21, NCAN, CPB2, IDUA, PLA2G12B, RCAN1, LRRTM4, MMP1, OLA1, ENTPD1, DNAJB11, VTN, PENK, KLK13, LMAN2, TPI1, SELL, PCBD2, ARSB, MATN4, SHANK3, DNAJC10, GLRX3, SERPINB5, SERPIND1, CD209, PTGR3, H6PD, TMEM106B, B3GALT6, COLEC12, PEX14, VWC2, F2, PCNP, MGAT2, ST13, CD177, RELT, PROC, FAM171B, LILRB3, TESC, COL18A1, ALDH2, PLA2G7, AKR7A2, ADAM9, NBL1, SELPLG, TCL1A, BTD, ADH5, SELENOW, CBR1, GNPDA1, THBS2, SNUPN, MFNG, CCS, LCN1, EDAR, WBP2, SYT11, VAT1, PSG7, LSAMP, AMY2A, CST3, PIP, LIFR, APOA4, MAPRE1, PLEKHA7, CCL11, NANS, MAP3K3, SPINK7, PPA2, GFRA2, CRYGD, FKBP1B, CDH17, NLGN2, ATF6, SERPINB4, CAT, ADAM23, B4GALT6, CEL, CRNN, CD5L, SDCBP2, CPXM1, CLIC5, AMBP, CREB3L4, CAPN2, CFHR2, CCL17, HNRNPAB, MAPK3, LUM, EPO, BRSK2, EGLN1, SIRPG, RNPEP, PTHLH, HIBCH, NMT1, LRRTM2, OLFML3, MSR1, EHBP1, CHMP3, DNPH1, PDXK, SMAD1, SFRP4, SEMA4D, DNAJB4, ELMO1, KLK10, PDGFD, GZMB, TSG101, CSRP1, FABP2, AZGP1, APOA1, IGFBP2, MMP12, DBI, CCL19, ITIH3, WARS1, SUB1, MBL2, IDH1, PLD3, ELANE, IGFALS, APP, MYOM2, DARS1, KRT5, SLPI, CLEC12A, ARHGEF25, ANTXR1, APOC1, GFUS, CALCB, NTN1, CRTAM, TNFSF8, CA11, ANTXR2, MAP1LC3A, GSTM4, PGM2, CLPS, PGM1, KREMEN1, NQO1, TMEM132B, VEGFA, XXYLT1, ITIH1, CA12, HYAL1, RIDA, IFIT3, PTGES2, AP2A2, SEMA5A, PREP, APCS, LILRB2, CCL7, LYVE1, BCAN, AKR7A3, TXNDC15, SPON1, AK1, LYPLAL1, DBNL, CTRB2, CAMP, CD36, HAPLN1

Column: mmc3.xlsx-Supplementary_Table_S22-Unnamed_2
Genes (1301): SLAMF7, FLRT3, FCMR, CHGA, TSTD1, RGMA, APOL1, CFH, PLXNC1, MYOM2, YWHAB, C9, MMP7, FAM234B, ANXA7, ABO, PLA2G12B, SCGN, LRIG3, PGLYRP3, CCS, MAGI2, SAT2, EGF, CCL22, TSG101, FCRL4, FGFBP1, SRL, SERPING1, MAPRE2, CTSO, AGT, IL16, PARVA, ATRN, CLPS, TCN1, AGRN, GRN, PLAU, CDCP1, ECH1, CFHR2, ART3, KYNU, MMP2, LRPAP1, TIE1, SIGLEC1, CTRB2, PDLIM4, CNDP1, CST2, RAB31, USP15, CTSE, DDT, UBASH3B, FCGR3A, PYGL, IGF1R, RGMB, ZFAND1, ECI1, GLIPR2, MCF2L, COL18A1, ARHGAP45, FGF2, TMEM132C, ACAN, CCN4, H6PD, SPP1, SEMA6B, COL15A1, CD14, SERPINE2, RCN1, LHB, LYZ, FJX1, NT5C3A, PCOLCE, HMOX1, VWA1, LY75, MANEA, C1RL, SMPDL3A, MDGA2, EGFR, CACNA2D3, CD33, GLCE, LYVE1, RNPEP, SEMA5A, CFHR4, PGP, PDGFRL, S100A4, SPINT3, MTHFS, SMPD1, FLT4, ANTXR2, LIPN, APOA5, ITIH5, MMP1, CALCB, NTM, ESD, MST1, PTHLH, ITLN1, GUCA2B, PTPRU, CPB1, UBLCP1, PDGFRB, NME4, POLM, CA10, SCG3, GMPR2, PSMD9, POSTN, MPPED2, IDUA, ITPA, FAHD1, AOC1, CBR1, PDK1, GNRH2, THBS2, STARD5, F7, ISLR2, SPON2, VIM, CCL8, SERPINF2, CBLN1, PLAT, NMRK1, KIR2DL4, MATN2, RIGI, SIRPA, SNUPN, STAT3, AMIGO2, ITIH2, LTF, FCGR3B, GM2A, FGFR1, ACAT2, ADPRS, FCRL1, PGLYRP1, CYB5R2, PILRA, NAGK, SELE, RNASE6, AKR1C3, TMEM132A, CXCL16, SMOC2, CNTN2, UXS1, FCRLB, IFNAR1, PF4, GP1BA, PDGFD, PGLYRP2, TALDO1, APOA1, VWC2, IGLON5, FAM151A, APOA4, F13B, NT5C, GALNT16, BTD, MFGE8, ASL, IGSF8, KLK11, GPC1, MYOC, MTRF1L, TYRO3, PRDX6, GGH, NUDT9, CKMT1A, IL15RA, RBM17, HYAL1, SH3GLB2, CRISPLD2, CPQ, SELPLG, ARPC1B, SIGLEC14, PENK, SPOCK3, HDHD2, FAIM, NT5C2, GSTT2B, SERPINB13, CNPY3, CTRB1, GLRX2, SERPINA1, PDGFRA, LY9, DMKN, CPNE1, SIRPB1, TNFAIP6, C1QL1, OMG, NEO1, CRHBP, STIM1, ST3GAL6, IDH1, LRRC4C, FCGR2A, GZMM, DNAJB11, FBP2, COL10A1, LSAMP, GATM, AZGP1, PDCD1LG2, LRRC4B, TFRC, IL1R2, ADAMTSL1, TAGLN, LAMC2, IL12B, TNFRSF17, ADAMTSL2, B4GALT6, COL1A1, ALDOC, CPA4, RTN4R, NMT2, GXYLT1, SLITRK5, TP53I3, CHST12, KLK13, SPINK6, LAG3, MUC16, STAT6, FAM3D, MGP, C3, SDF2, HABP4, BPIFB1, PLA2R1, IVD, MPST, NAAA, CHL1, SHH, CXCL6, METTL24, CLEC12A, AGFG1, GSTA1, MIF, FETUB, MTHFD1, POLI, STC1, CCL7, GUSB, PTGR1, CROT, KL, CPXM1, PDCD5, GP6, SCUBE1, LILRB1, CR2, PRKCA, B3GNT8, INSR, BPIFA2, BPNT2, TREML2, FUT8, SCARF1, CNTN1, CREB3L4, LANCL1, CEL, ADGRF5, KYAT3, PLA2G7, SEMA3E, APLP2, FGFR3, CST1, KLK8, PLTP, ALCAM, PSME2, PDCD6IP, ADAMTS13, IGDCC4, ANXA2, AKR1A1, LDLRAP1, TNFRSF21, DEFB1, C1QC, HGD, PF4V1, PCBD1, LINGO1, MFAP2, CTSL, CSGALNACT2, TIMP3, CYB5A, TREM1, PSMB4, PPIC, CELA2A, NME2, FOLR2, ADH6, PLG, BTC, MAX, PMEL, FSTL3, CLMP, RMDN1, GDI2, ECI2, PTK7, GFRA1, B3GAT3, DNAJC17, SERPINA5, DECR1, C8G, PROK2, GOLM1, SIGLEC6, PYY, TAPBP, CRTAC1, MANBA, HTATIP2, INPP5B, SERPINA12, TNFSF13B, FAM20A, C7, TFF2, AHSG, BCAN, CHMP2B, PROC, HTN3, POMGNT2, OXT, DECR2, IHH, FOLR3, LCT, GSTP1, IRAG1, HTRA1, LARGE1, NHEJ1, DTD1, POGLUT3, DNER, ENG, SRI, POFUT1, BOLA1, INHBC, NQO1, IL18R1, MIA, LMAN2L, CST7, FAS, SECTM1, DSCAM, WWOX, CCL16, FABP2, PCSK7, CAMP, COLEC11, PKP2, GMPR, CBR3, SERPINA3, SMAP1, FN1, CLEC4C, KLB, FSTL1, TGM3, CHST11, TMEM132D, NPTX2, CRISP2, TPP1, UGDH, ASIP, EBI3, AMY2B, WFIKKN1, FCER2, VIT, RALB, MDK, ICAM4, HK2, S100A12, CRTAM, CDH17, LRP11, UNC5B, LRRC32, ACVRL1, IGFALS, PZP, CD68, PNKP, NCAM2, SAA4, ARFIP1, CYTL1, TREML1, SCARA5, RPS6KA1, SPINT2, CTSV, TNFRSF1B, CHRDL2, SNX1, TNFSF14, OLA1, IGFLR1, SBDS, RSPO1, MDGA1, PSG7, TCL1A, A4GALT, MAPK12, POFUT3, MRC2, UST, CD109, CNTN4, MANSC1, APOH, MX1, CPB2, EFNB2, CNTFR, PREP, IGFBP3, ACADSB, FCN2, LILRA2, PRSS2, ARHGEF25, POR, MINPP1, CDNF, CRABP2, MANSC4, IL17RA, SERPINB4, SAA2, CHIT1, SEMG2, BCAT2, TPSB2, CD5L, HSP90B1, B4GALT2, ESM1, CD300C, LUM, ALPG, CASP3, CD55, PTN, NT5E, ASF1A, PCDH9, B3GLCT, CA3, VEGFA, TMEM190, APCS, CR1, ANGPT2, SCARF2, EPYC, SIGLEC12, CLEC11A, CD48, PDIA5, ACP5, PMM2, SPARCL1, MAPK13, EGFLAM, HHIP, NDST1, MMP10, SORCS1, CCL23, SMOC1, LRP12, CHI3L1, GZMK, ADA2, IBSP, NAGLU, CRLF1, COL6A2, UGT1A1, CRELD1, TEC, KIRREL2, FAM177A1, SERPINH1, EFEMP1, SRGN, CLSTN1, DAPP1, TIMD4, CNTN5, ACY1, SEMA3C, RRM2B, IL27RA, TGFBI, NMRAL1, SERPINF1, LYPD3, EFNA5, AKR1C4, SPINK1, IFNLR1, QPCTL, RSPO3, THBS4, PHPT1, ICAM5, STAMBPL1, OPCML, NANS, ADH1A, ANG, C1QTNF9, CST5, BTNL8, PDE5A, BCAM, GNMT, ENTPD5, FBP1, ADAM23, TEK, C1S, CD36, FAH, GSTM1, MET, KRT5, CA13, UPP1, SERPINE1, CADM1, SHMT1, VASN, FHIT, MTHFD2, GUK1, ERAP2, REG3A, ANGPTL1, ISOC1, SPON1, CMBL, CTSH, RPIA, OLFM1, B3GNT2, ALDH3A1, SEMA4A, EPHB6, REN, RETN, ARL3, SORD, C6, PCOLCE2, ADI1, SERPINA9, ADH4, PDXK, GPC5, NSF, F10, GLO1, FGFBP3, ASRGL1, RIDA, NOG, NELL1, NPNT, GCA, ELMO1, DARS2, GPX7, DEFB4A, CTSZ, COMP, CCDC126, S100A16, ESAM, FKBP7, DUSP28, CD200R1, ARSB, S100A7, CRYZ, EGLN1, THG1L, RAB22A, DKK3, REG1A, TNFSF12, ECM1, HEXB, TES, TNFRSF19, GP5, UROS, DNPH1, SERPINB5, PLA2G2A, CCDC134, DLK2, BID, SPINT1, APOBEC3G, LECT2, CEACAM8, PCYOX1, CA8, ASAH2, TRIL, UBE2C, GLRX3, REXO2, OLFM2, MAPK3, TXNDC5, KNG1, NAGPA, DLL1, UGT1A6, KRT1, FCN3, CTSB, LILRB3, PSAPL1, TNFSF8, NRCAM, PCDH10, PXDN, BIN1, HEBP1, PFKM, PCBD2, EPHA2, NLGN2, MAN1A2, ATP1B2, PLAUR, CCL14, OLFML3, C1QTNF5, RTP4, BOC, DLK1, MATN4, LILRA4, NUDT2, TGM2, PPA1, SEMA3G, NQO2, RECQL, SLIT2, SFTPD, FRZB, APOE, FIS1, NOTCH1, IL1RN, BPHL, IFI16, CLEC3B, CFHR1, GRHPR, CA11, LIFR, ENO3, GSN, PRTN3, DSG2, VSIR, ACYP2, CCL15, GNPTG, CNTNAP2, OGN, NDRG3, GAA, NRXN3, HAVCR1, LILRB5, MASP1, GBP1, TNR, ARHGAP25, CXCL1, MAN1C1, AFM, RET, IGF2R, SLITRK6, EDAR, ERAP1, ANXA5, POMC, ATXN3, ROBO1, HSD17B14, EDIL3, LYPLAL1, LRRC15, C5, CPN2, KREMEN1, ENTPD1, HOMER2, UROD, GNPDA1, SHBG, HDHD3, CEMIP2, IL1R1, RHOC, FCRL3, PRSS22, PCSK9, LRP8, DPP7, HAGH, NIT2, SLAMF6, CCL3, BST1, IL22RA2, GFRAL, CD274, SELENOW, CCDC80, MPO, ITIH1, APMAP, ITIH3, C1orf56, TESC, LEFTY2, SWAP70, IL6ST, GC, DHX58, TXNDC15, TAC1, ADAMTS5, RNASET2, CD200, WARS1, F11, CXCL10, COLEC12, SNX8, PNLIPRP2, MMAB, CDON, P4HB, XXYLT1, SDSL, LDHB, TNFRSF11B, TPSAB1, ACAA1, PEBP1, SPINK5, SULT1A3, VTN, DAPK2, NPW, SPOCK2, GSTM3, GAS6, CD58, ASPN, OAF, PCSK1, ADAM22, FKBP1B, MRC1, PCSK2, ZG16B, PPIL1, AIF1L, EPHB4, PSMB1, NPL, PKLR, CAPN2, SIGLEC9, BTN3A3, CD177, NTN4, RAB6B, CTSF, ABLIM3, ANXA11, TLR3, LGALS2, PARK7, REG1B, MBL2, SCGB1A1, PLOD3, WFDC1, MGAT2, LGMN, SELL, HRG, ENGASE, EPHB1, PRSS27, PPP1R14A, SFRP4, GREM1, PMVK, CD46, KLK14, FCN1, NPPB, PATE4, CCL11, COL3A1, NFASC, HSPB1, TXNL4B, PTPRS, FCGR2B, PLXNB2, HS6ST3, SIGLEC5, CLEC1B, SERPINA4, LILRA5, PLXND1, LRP10, CILP2, DDOST, B4GALT1, CCL17, POGLUT1, GRAMD1C, PTGR3, WFIKKN2, SIGLEC7, RNASE2, CD59, PLEK, NCF1, GLTPD2, QSOX2, DEF6, CFHR3, GAS1, SPINK7, CST4, CPM, FAM20B, GCLM, SH3BP2, DKK1, ADH7, S100A6, CD7, AKR7A2, APOC1, TF, EVL, ERO1B, INHBB, SERPINA10, PDCD6, IGFBP1, CD300A, C1R, ARG1, CXCL5, AP1G2, CRYBB1, CBLN4, MAN2B2, VNN2, PLCG2, PPIE, PGM2, SPATA20, DCLK1, RNASE3, COLGALT1, FLRT2, NTF3, NMB, IGLL1, MSMB, COL6A1, NRP2, QDPR, AKR7A3, CCN5, PDGFA, IL1RAP, CDH5, B4GALT7, LMAN2, COL9A1, SYK, BPI, AGRP, EMILIN3, HP, GNLY, TFF1, PDE4A, ISG15, GFRA2, PAM, NPTX1, APRT, NRP1, GDF15, KIR2DL3, SRA1, MTHFSD, TWSG1, PPID, HAVCR2, CHST9, NCAN, IL5RA, SHANK3, GHR, PSG9, ELANE, IL6R, OBP2B, CD8A, PSAT1, ALDH1A1, CCL25, ADIPOQ, SFTPB, IL17RD, ENPP5, NTRK3, PIANP, CFD, SIRPG, LILRA6, STX7, NT5DC3, ANXA1, TINAGL1, RNASE4, ACP6, ARF4, SVEP1, DPEP1, TNFAIP8, VWA2, PRXL2A, BRSK2, ANGPTL3, PTPN7, AMY1A, GKN2, CFHR5, HBQ1, HS6ST1, APOL3, FASN, TIRAP, ADSS1, TRIM3, FUT3, NOTUM, CA1, DBI, COCH, ENPP7, FGR, NCR1, CTSD, SCUBE3, GSTZ1, KLK10, PTGFRN, SPINK4, SEMA4C, ACP1, IGSF3, SEMA6A, THSD1, KLC1, FOLH1, CAT, KLKB1, CTSS, ROR2, ITGA2, FTCD, COL6A3, UCMA, PRDX1, LRP4, SH3BGRL3, ROBO2, C1QTNF3, DNAJB4, DTD2, CLN5, SPHK1, APOC3, PRSS8, CCL21, OSMR, KLK7, SPINK2, MSR1, PRSS3, TAPBPL, ST3GAL1, SARS2, MMP8, ADGRE2, PRCP, TPST1, NAP1L4, ADH5, C4BPA, CREG1, LAP3, CFI, FAM3B, FUT5, MLN, AMY2A, IL36R, PSG3, CAPG, AMBP, BMPER, PGLS, COL2A1, PNLIPRP1, HGFAC, IGFBP7, DEFB104A, NADK, RSPO4, LPO, TBCE, GPNMB, PSG4, LGALS9, SLITRK3, CSF2RB, RNASE1, CPOX, PLEKHA7, NUCB1, F5, GSR, KDR, PRSS57, PEAR1, VPS26A, ACE, LILRB2, NT5C3B, LRIG1, ANXA4, PIP, HSPG2, TFF3, HIBCH, NUDT12, FKBP4, SOD3, TIMP4, CST6, DPEP2, TNFAIP3, IL33R, HBZ, SNPH, IL11RA, SULT2A1, MMP12, EPHA5, MFAP4, TLR1, PRKCSH, ST6GALNAC6, MATN3, SAR1A, CHKB, F2, PI3, ICAM1, CCL18, FGG, HAPLN1, TPST2, EPHA1, GSTM4, BDH2, HPSE, MCL1, FMOD, HPGDS, CRNN, CCL5, ACADM, ART4, CBL, DTYMK, CRP, FAP, ROR1, PPT1, PIGR, TNC, LEPR, ENPEP, LCP1, NCAM1, CNRIP1, BET1L, FAM171B, HPCAL1, RARRES1, QPCT, FLII, EPHA4, CST3, PLXNA1, RARRES2, TAX1BP3, FBLN1, DSC2, SERPINB8, CYB5D2, NID2, LGALS3BP, PSAP, CSF1R, NTN1, TRDMT1, FGL1, SEZ6L, ADH1C, NLGN1, EIF1AD, EPHB2, IDI2, TNFRSF1A, ASPH, SAA1, GABARAPL2, KIAA1549L, ADM2, BMP1, RBP7, ENPP2, PNP, MGAT4B, APOF, NPTXR, PRG3, DNAJC30, ALDH2, GZMA, GSTO1, NT5M, CXCL12, FSTL4, MMP19, TREM2, LBP, CD160, LGALS3, SELP, PSG5, NEGR1, ALAD, CD209, CLSTN2, BCHE, FBLN5, GSS, PTPRJ, SCGB3A1, MXRA7, ALKBH3, ITIH4, ACAT1, CA6, UNC5D, TCN2, FCRL6, LEAP2, REG3G, LGALSL, MAPKAPK2, SEMA4D, SLPI, A1BG, MFNG, TMEM132B, NID1, CHST15, CD72, UNC5C, REG4, MAPK9, THBS3, RFK, RPN1, CXCL11, PLEKHA1, VWF, ALDH6A1, NTNG1, CLIC5, SFRP1, SERPINA11, TGFBR3, DPT

Column: mmc3.xlsx-Supplementary_Table_S23-Supplementary_Table_S23_Summary_of_Key_Findings
Genes (31): DDAH1, CD300LF, TCL1A, ADGRE1, SELL, CRISP3, LAG3, ANGPT1, PDGFB, FLT3LG, CLEC4D, VSIG4, LAMA4, CD1C, TNFSF13B, CEACAM8, FLT3, CD300C, CYB5R2, BDNF, APP, MANSC1, SIRPB1, IFNLR1, CD86, PER3, SIGLEC6, CLEC4C, LY75, CCL5, CSF1R

Column: mmc3.xlsx-Supplementary_Table_S23-Unnamed_1
Genes (219): GPX7, MCL1, GPC5, HHIP, MMP2, RNPEP, MFGE8, KYAT3, AKR7A2, CTSZ, SERPINA12, CLPS, NPPB, IL15RA, TMEM190, BTN3A3, GRN, PIGR, FCRLB, FCGR2B, SIGLEC6, LANCL1, SIGLEC14, GZMB, WFDC5, PPIC, POGLUT3, MX1, PLAUR, NCAM2, ARL3, ENO3, CRTAC1, TRIO, NRCAM, CRH, PIANP, MMP8, POMGNT2, MXRA7, CCL14, SEMA6A, RIPK2, MANBA, PRSS22, INPP5B, PEAR1, TAPBPL, GLRX2, RFK, DLK1, HAVCR1, CRHBP, CA8, EVL, CCN5, NMB, SAA1, SERPINA5, STAT3, CNPY3, MAPK13, IGSF3, SERPINA3, CFD, KPNA6, COL2A1, LYVE1, FGG, ITIH4, SERPINA9, THBS4, HEXB, CXCL11, NDST1, AKR1C4, LGALS9, CPA4, KLK13, FCGR2A, ENPEP, MTHFSD, SAT2, SULT2A1, LRRC4B, TIRAP, SNX8, ESAM, RHOC, CTSL, CFI, FGFR3, PEBP1, AHSG, EFNA5, CA6, FGL2, ADAM23, CD274, ARHGEF25, MSMB, ANXA4, IVD, MDGA2, WFIKKN1, XCL2, MTHFS, ABHD10, CNTNAP2, FCMR, LRRTM4, FOLR3, DPEP1, DHX58, CNTN5, PRKCA, ANXA11, CHMP2B, CHL1, PLAU, AOC1, ADGRE2, CTRB1, PGLYRP2, PLA2R1, DSG2, CCL22, APOF, IGDCC4, CHST9, QPCT, SERPINA4, TIGIT, BMPER, KYNU, FCRL4, SPINK4, VEGFA, ALKBH3, TESC, ACP6, GFER, RAD51D, EMILIN3, LY75, MMP1, RNASET2, RGMA, PGLS, ACAT2, CHI3L1, AKR7A3, ACYP2, IDI2, SWAP70, HAVCR2, CCN4, TSG101, ACAT1, CRAT, CA10, DTD1, PLAT, ANGPTL1, SIRPB1, SAA2, ENPP5, GZMK, ENDOU, NAP1L4, IL12B, PAICS, ITIH3, UGT1A6, SERPINA11, PCYOX1, NPTX1, IGFBP7, HAPLN1, GFRA1, ARPC1B, EPHB2, CYB5R2, ANXA2, THSD1, ARSK, PRCP, CBR3, SFRP1, PPT1, GNLY, MATN4, SEMG2, IDI1, YWHAB, PCOLCE2, SIGLEC12, ANXA5, EFEMP1, TIMP4, GUSB, ALDH1A1, SERPINA1, CES1, ECI1, TCEA2, FGFBP3, RMDN1, ISOC1, MTHFD1, SMOC2, PARP1, UNC5C, PKLR, APOC1, LINGO1, LCP1, UGT1A1, B4GALT6
